Paper: PMC13184080
Source: Rummagene, which extracts columns of genes from supplementary tables. Genes are given as human symbols even where the study used another organism, and not in the table's order.

Column: 41598_2026_46184_MOESM4_ESM.xlsx-UC_vs_Con_Duodenum-Gene_Name
Genes (401): NF2 RUBCNL CYP2S1 TMEM14A CLDN3 CXCL8 TRIM24 CLRN3 HLA-DRA MDH1 REL RHOU SCEL TNFRSF12A KMT2E TSPYL5 DEF8 SCAMP3 NDUFA3 UFD1 TMEM163 CFAP251 SLC6A8 RSL24D1 VSIG1 MAP1B PMP22 GLCE CA9 DEGS2 MAP3K2 ASXL2 PSMD2 SLC35B4 GOLM1 CADPS COX14 SMOC2 LBH KRT23 HLA-DMA SH3BGRL NDUFS6 LSAMP CCND2 TUBA1A TNFRSF19 HLA-DPA1 EPHB2 CLU GUCY1B1 LPCAT1 DEPTOR KLF3 RSBN1 TUBB6 ANKH IRAK3 ABHD5 EVC CIRBP CHST4 RAI14 SSB EVC2 TSPAN14 PHLDB2 FCGRT STARD13 RPL22 PPIC TRIM66 IRF1 CMTM7 RDX ZFAND1 LYPD1 IGFL1 TUBB2B SAMHD1 SHISA2 TOMM7 JPT2 CENPX NUDC ASCL2 MYL6 FNBP4 NHSL1 RPL14 NUCB2 ARHGDIB PMM1 FLNB TAF1D SLC4A7 CCDC152 BCAS1 PPFIBP2 CALCOCO2 CEP57 ELOC ST3GAL6 GPRIN3 SETBP1 OAZ2 ORMDL2 IL1R1 ERGIC2 OTOP3 SLC25A39 NDUFA2 GBE1 WNT5B TEC CRIP2 ERH KNSTRN USH1C AP1S3 SDCBP RAB18 ABLIM1 MTHFD2 SLIT3 TACSTD2 C1orf198 SLC25A44 A4GNT CYCS EYA2 WFDC2 DSP SERINC2 ACSL5 MRAS MAD2L1 ATP6V0B MYO10 ETS2 ZNRF3 MESD GTF2A2 ZNF511 SRR HDHD5 QPRT HPGD DHCR24 ARRB2 TRABD2A CTTN AZGP1 PLXND1 UBE2N DDA1 MITF SPAG1 LSM10 C1GALT1C1 UBE2E3 CYB561 PCK1 EGLN1 P4HA1 PLK2 SLC3A2 CAPS SLAIN1 SSR4 SPPL3 SLCO3A1 NUTF2 LRIG1 CREBRF VIL1 GPR35 OAZ1 CD74 LDOC1 ANTXR1 PMEPA1 MAOA BLNK BIRC6 UBE2T RGS5 GBP4 DCBLD2 OGA UBE2V2 TSPYL1 QTRT1 SAMD5 ZCCHC7 G6PD IQCK NOA1 USB1 PALD1 FMOD SMIM3 PTPN3 CSRP1 NELL1 GLA SNRNP48 NICOL1 CAVIN3 MAP9 KLB S100P SPCS3 PLEKHO1 ZNF292 TFF2 CCZ1 CASP1 CCNG1 FAM13A ANO9 NEFL ZNF432 NR1H3 DKK1 LACTB SELENOM N4BP2L2 GOLT1A GNPAT GINS4 PGAP1 USP5 RBCK1 LRP1 MAP3K20 NANS CENPN KCNH2 KDM7A TFF1 SLAMF7 FAT1 EED LGR5 RPS27 NDUFB3 SGCE TPD52 ZC3H12C RGS16 MPDZ HIPK2 EPS8L3 DKK3 HRH2 CDX1 CXCL17 RIOK3 MED13L SLC7A5 DYNLT3 NFIC IGFBP4 VWA1 PRXL2B LOXL4 SPOCK2 LRP4 ASRGL1 DBN1 MT3 VDAC3 SH3PXD2B MKRN1 POLR2L SRI SLC25A36 ZDHHC16 MSN RCN1 CCDC181 IMPDH2 SLITRK6 SELENOF NEXN DOCK6 SH3BP2 MME EIF1 FOXO3 GPRC5B TPPP ARAP2 TRIB3 GLIPR2 BNIP3 GTF2H5 CD59 ERICH5 PATL1 ENTPD3 MLPH SEC61B CNP SSTR1 RPL12 KCNQ1 RPL41 PRSS23 CD63 HKDC1 DCAF16 UBE2G1 GJC1 CAVIN1 CAPN2 RASSF9 FKBP11 XPOT CLDN23 SERPINA5 KRT18 SCRN1 XRRA1 PSME2 ZNF91 PABPC4 SOAT1 ACTR1A HDAC9 DYRK2 ID2 PPP2R2C HLA-DRB1 PLA2G7 CUEDC1 TM2D2 BTG1 TUBG1 ACSL3 TNIK AKNA DNMBP ACOX2 EML4 CLDN10 CSNK2A2 POF1B FGF19 UQCR10 CDCA7 SFN SLC7A11 PCK2 NTN4 RNF43 TOX SSR3 HMOX2 SPRING1 SLC25A16 TM4SF5 ANP32B MAPRE1 HPCAL1 CCNB1IP1 LRCH1 CDKN2A DYNLT1 CCND3 COPS9 PPL HMGN3 ADRA2A PAPSS1 MT1X ADD3 MELTF ZMPSTE24 NPC1L1 SEC61A1 PITRM1 PLAAT4 KIZ TFPI2 C1orf21 FKBP3 PNCK HLA-DPB1 DYNC2I2 HAT1 PHLDA2 ICMT TMEM171 MPST LYSET KPNA2 PRODH2 THBS1 IMPDH1

Column: 41598_2026_46184_MOESM4_ESM.xlsx-UC_vs_Con_Ileum-Gene_Name
Genes (1546): RESF1 CEP290 CDH1 INO80D CD74 FSAF1 NRXN3 ASXL2 NDUFB3 ARL13B RREB1 PRDX4 MCM4 COQ3 DCP1A LTV1 PPM1G EMC6 CTNND1 VPS13C REL SMG1 SRSF1 DNAJC19 ZMYND8 LGR4 PDCL3 GLOD4 MKNK2 HSD17B2 SPG11 SPEN LYPD1 ATXN2 CDK13 TOMM34 UBE2T SNRPG AKR1B1 ATP2B1 ACSS2 NDUFA3 LAMB3 PPP1CA COPS4 MCM10 ETV7 PCBD1 EPRS1 ZWINT PSMD8 B3GNT2 TAGLN3 AP2M1 SIPA1L1 TMEM70 GJC1 PEAK1 ARHGAP27 ARL4C UBE2D3 CLU FAM162A CBX6 DSP PHLDA2 BCAS4 MAB21L4 NFE2L1 AXIN2 TLN2 ARHGAP21 NDUFB6 MAP3K5 NF1 NEDD9 SETD5 TSN CDH17 BEX3 NDUFB8 CYC1 COMMD8 ADAM23 SNRPE ATP5F1C FUCA2 CUEDC2 ELOC UCP2 PSMD11 CRYBG2 KIF22 PAPSS1 HERC5 KLK6 MYO18A WDR77 PCLAF NUBP2 CCDC28A ACTL6A MUC2 CNN2 EP400 STN1 PDE9A CDC45 MLF2 GOT2 ACAP1 PDZRN3 MLLT1 SAE1 PRSS21 ZFP36 CDK1 TMEM177 PIP5K1B ACTR3C NTMT1 GDAP1 HIGD1A SLC16A3 AKNA SMIM1 FRAS1 MARCKSL1 LRP1 DYNLL1 KIAA1217 PAFAH1B3 KIF13A HMBS SRI EIF4E LDHB CCNY ERH MPZL2 RNF149 IFT25 C1orf198 CHD9 EFTUD2 MGA ADAMTS17 DBN1 DOCK7 DIAPH2 PNP PRKRA EEF1E1 EEPD1 MCM7 HSD17B10 RAB11FIP1 ALDH1A3 PCMT1 ARHGAP26 CPD AKT1 PSMG3 NUDT16L1 WASF2 SSB ABCB1 UBE2E3 GTF3C6 MELTF RPP30 P4HA2 ZNF32 PLA2G2A MRPL20 VCPIP1 MAGI3 RFC4 POP7 EXOSC9 DNAJB6 MYEOV CUEDC1 PBK MRPL41 NDUFA2 RPL14 ZNF800 PPFIBP1 NAA38 CTSC ANXA1 NTSR1 NCOA6 ALDH4A1 SH3RF2 LDLR FREM2 RBCK1 NUDT1 GMNN MAGOH PDE6D WASL MKI67 NBEAL1 SEC61B ALS2CL ALDOC ORMDL2 MEA1 MAP7D2 GLB1L2 TMEM14A TUBB2B TUFM DCTD VPS13B PSMC4 UROD FKBP7 HAUS5 SLBP PTS SLK PSME3 POLR2I RPS6KA5 SNRNP25 CHTF8 ITPK1 CCDC9B TRAPPC4 HIPK3 STRAP MED27 AASDHPPT UQCRQ CASP1 GINS4 PSMB3 INSM1 NUP37 EPB41 UMPS PET100 TMA7 NAA50 CALCA EIF2B3 BTG1 RNASEH2C CDKN3 METTL2A PIGK MED21 SOS1 CPNE3 EIF2S1 XRCC6 RBM8A CREBRF RSBN1 CBX1 PSME2 MACROH2A2 SYT11 GJB2 HEPH GALNT3 TNRC6B C1GALT1C1 AFAP1L2 UBE3A CYB5A KCNN4 LSM2 SESTD1 IHH PRKDC AOPEP KIFC1 BLTP1 SNRPC COPS8 SLC2A6 PGD TTC3 KRTAP2-3 DCTN2 SRSF4 C3orf70 EFHD2 PLXNA2 UQCR11 TPD52 LCOR MAPK3 GLRX3 TMEM237 BANF1 LRFN4 S100A14 DNAJC22 TSEN15 PLRG1 MGAT4A GAMT RBM33 ANKRD17 SCAPER PTGES3 PRSS33 TACSTD2 NR1I2 KAT6A MNMIP1 SUN1 GRHL1 COX5A CADM1 NUDT5 FRYL KRR1 CCNJ CYP4X1 KMT2A HDAC9 MRPL11 MRPS18C LASP1 BMP4 TMED6 PRLR CYSTM1 PPP5C APMAP POLR2K AKAP11 MRPL51 TNC TCF3 TRRAP SCG5 FILIP1L CDK9 HNRNPM ANKS4B MOGAT3 LGALS3 ENOX2 HECTD1 LPCAT4 FAM178B ZFC3H1 PRMT5 RUVBL1 TMEM208 LARGE2 PSMD2 CA9 URAD CALCOCO2 CENPW MTR H2AZ2 SKA2 KCTD10 TNFRSF1A MRPL47 PLK2 AIG1 BTBD3 C1QBP ZFP36L2 RNASE1 RBP1 NPHP3 H2AZ1 ANKRD36C SPACA3 HPRT1 DMXL2 ARL14 AGR2 SPAG9 AKIRIN1 PROM1 AQP11 ASH1L TIMM23 SNRNP48 LYPLA2 SPCS3 NDUFB1 SOX5 HILPDA MYD88 ETHE1 DEGS1 FZD2 KMT2E IGFBP2 SCD5 KLLN RALY TRAPPC3 OPTN TXNDC9 CIAPIN1 TOR1A TPR CMTM6 FLAD1 PRDX1 MOV10 UBL7 SNRPD2 TRIP13 DCAF10 LEMD1 LRRC1 SCARA3 WSB1 C4BPB PFN2 ATP6V0E2 MSRB1 ZSWIM6 SRM LYZ CASP4 ATP5PF EXOC1 HNF4A PRPF31 LRRC20 MTERF3 FRY ANTXR1 ZBTB20 TNRC18 CLTA SAMHD1 MAD2L1 TINAGL1 USP9X CLCN3 PLEKHM1 TIMM13 MIB1 ATP5F1A RRBP1 FLYWCH2 LMO7 LRRC59 GOLGA2 GLG1 GLIPR2 FCGBP LRRTM1 SLC25A17 PSMC2 GCNT3 AKR1C3 HNRNPF SNRPD1 APRT ORAI2 CCND1 RIDA CIB2 CMC2 RRAS FAIM NDFIP1 MCL1 RHBDD2 CCDC85B LYSET ARHGEF19 GRAMD1B DYNC2I1 MFN2 MRPS23 BMERB1 ZMYM2 SH3PXD2A MRPL22 PLXNB2 NCOR1 CFL1 TMEM181 SORL1 SHPRH TEDC1 HSPE1 COL18A1 PTGER4 ANO9 EMC8 CCNE1 UQCC2 PRSS3 USP5 ASPM EP300 OAZ2 MTMR11 COQ2 CKAP5 ABRACL AIMP2 ANKHD1 SHMT1 DBNDD1 SLC4A8 JMJD1C SRP9 PDE8A HNRNPK SELENOF PACC1 CRYL1 PHB1 DIMT1 TFF3 ACTN1 BRAF NOTCH2 EXD2 ATRX SLC35B4 TTC17 SNRPD3 IFT88 GOLT1A ANXA13 VILL LYRM1 ARHGDIG ACAT1 SRP14 LARP1B KLF3 PLPP6 SDCBP2 WASHC4 SEMA3B IBTK CEACAM1 PUF60 STK32C GMFB FGF9 PLIN3 FNDC3B SRGAP1 INSIG1 SMCHD1 P4HA1 SBF2 RIN2 VRK1 AP1M2 POGLUT1 SEMA4B NSL1 PIP4K2A NSUN6 AIF1L RPA3 SMOC2 CD44 TDRD1 FAM171B BAIAP2L1 MPV17L2 EXTL2 ILF2 FGFR1 IRS2 RIOK3 CNPY2 HNRNPA0 ATP6AP2 SRSF7 NUTF2 LGALS2 SCRN1 YARS2 CDK2 SLC6A20 SUOX BST1 SENP6 CHN1 PPAT BEND7 FKBP3 SLC44A4 PIK3C2A CD2BP2 PTPRR KALRN LMNA RIF1 SNAPIN FBXO7 BHLHE41 SZRD1 CCT5 MKLN1 ARPC5 PFN1 PTK7 FBXW7 ZNF160 NDUFB10 PTPRF MEX3A MRPS9 TOMM40 ZNF518A CALM2 VEGFA S100A2 NAA20 HYLS1 CCDC181 DEF8 SPTSSA TNFRSF19 RNASEH1 AP1S2 CSTF3 ECPAS LRR1 ANKRD28 TRIM56 HMGB1 SLC25A36 FH PKN2 PHGR1 UNG HNRNPA2B1 ANKRD37 GLA DUSP14 ZNF154 BHLHE40 TSPAN1 PPP1R14D ZC3H6 NFXL1 TNFRSF12A ACY3 AHRR POLR2E ITGAE ADA TMEM147 ALDH1B1 PPP1R16A CYCS PIM1 DERL2 SETMAR NME1 PAICS MON2 CHP2 RBM26 TMX4 LLGL2 SP1 TIMMDC1 SLC35F6 RBBP4 ATP8A1 BCL3 TRUB2 FNBP4 RPA1 OGA PTK2B MPHOSPH6 GCC2 BIRC6 SF3B4 RILPL2 FAM120A PSMD1 TRIQK PLPP2 CES2 KLHDC9 ASCC3 RNMT DCBLD2 ATP6V0D1 FOS FIBP SEC11C SDF2 HNRNPAB COL17A1 LRCH1 CAPN5 IGF2R MRI1 RUSC1 ZNF654 PNRC1 MYCBP2 DPM2 CLP1 DTNB HLA-DRA BRMS1 NONO CMTM7 ZMPSTE24 MMP11 BLNK POLR2G SLC11A2 HADHB UBN2 TBC1D8B GBE1 ATM USP53 CYTH1 TMEM150C ATP5F1B MRPL28 LETM1 RFC2 FEZ2 ERICH5 XKRX G6PD WBP2NL PSMB5 ENY2 UTS2 CAP1 LEPROTL1 SMS RAB18 CENPS PYCR2 SRSF3 LSM1 SPAG1 RFXANK TK1 PUM1 PATJ ITGA3 CNOT9 DEXI ECT2 TAOK3 BCL10 PCDH1 PLEKHB1 MRPL49 AGR3 PPA2 PLA2G7 PTDSS1 SLC4A11 SS18L2 DQX1 MYRFL EPG5 PSMD4 SYT1 ITGB4 ICMT ALG11 ZNF106 PGAP1 CHLSN UTP11 PRSS23 SACK1B RIN1 VBP1 ABTB2 PJA2 PSMB2 CCDC24 LSM10 AGPAT2 KLC4 AFF4 LIMA1 MT1X ABHD11 RPL26L1 PPARD UBE2L3 KREMEN1 BRD10 PSMB6 MOB1A RAB8A CD63 ATP13A3 LYRM2 XRCC5 TTC28 EXOSC3 PMEPA1 LRRC49 NICOL1 NOSTRIN TNFRSF14 SLC40A1 POLR2F RPA2 COX14 TRABD2A CKLF CLRN3 COMMD3 GDE1 AHR ARFGEF1 NDUFS6 APCDD1 AP3S1 ROGDI ELF1 BTAF1 NSFL1C PCNA PDCD6 TMF1 IDH3A RNF182 ELAC1 DNAJC8 RANGRF MIA3 SHKBP1 AURKAIP1 TMX2 SIGMAR1 POLA2 MRPL18 MBNL1 PRPS2 MTFMT SYNPR BRWD1 STIP1 TTLL3 PCM1 PAG1 HNF1B POU2F1 XTBD1 ACSF3 RHBDD3 TM4SF5 UBLCP1 RAB15 ANKRD26 C19orf53 COX20 SRR VIL1 GPR35 SRSF2 ATP10B KDM2A TIFA SYMPK TRA2B C12orf57 CTSB DNAJA1 ERICH4 SH3BP2 COPS3 CCDC167 MORC3 AP2S1 CACYBP ATP5MF KDM7A H2AX EID2B FAM135A LUC7L CCDC86 ZNF568 FSCN1 EXOSC4 CENPA PHKB IGFL4 C1orf122 RHOT2 DMBT1 TUBA1A FCHO2 PPP2R2A HSPA14 MRPL16 EIF4G2 LIF GNAQ CLDN15 CD2AP EXOC4 CTNNA2 COPS6 BRCA2 SGPL1 BEX1 SLC2A1 ADIPOR1 CABLES1 CYP2S1 PTRH1 PARK7 KCNE3 ARID1B ATOX1 DDIT3 SLC39A5 EFR3B SPEF2 GPRC5B TMEM45B DEPDC1B TUBA1B ELAVL1 GAPDH ARHGAP12 ZNF670 MYO9A ANGPTL4 TMEM109 RCN2 CDKN1C TBPL1 BLVRA GCHFR NDUFB2 SNF8 PRSS8 JMY NIT2 TPRKB FOXP1 CENPX NIPBL CLDN11 KLHL36 CNOT4 SECTM1 NUAK1 TCP11L2 CSNK1A1L PPARA GNPDA1 ZWILCH COL9A3 PARP1 KLK4 QDPR SLC38A1 FUT3 SRRM2 DYNC2I2 ANXA7 DSG2 CDK12 UBE2G1 NFE2 TMBIM1 TRMT112 PSMA3 VAT1 BRD3 TNFRSF11A LETMD1 CREB3L1 NHP2 ALKBH7 SPC24 GRHPR MOB3B GNPAT JAG1 UHRF1 SEZ6L2 CDC20 MTCH2 RPS6KA3 MYO1A CEP126 PSMC5 SLC3A1 MECOM HSPA4 EML4 CDC123 MRFAP1 PINX1 GTF2A2 DOP1B TCP1 PSMA4 RTL10 HSPA8 MXD1 TEAD2 GET3 PARP4 CBX3 TCIM HACD3 NAXE COPS9 MALRD1 ZNF148 TMEM106C SLC5A3 MRPL15 DMXL1 RBM45 ATP6V0B CYBA SYNE2 RCC1 HELZ NAA10 VCP LGALS4 PHIP ANO6 HMGN1 ATP6V0E1 RHPN2 GPS1 DUOXA2 NKTR YWHAQ LAMTOR5 FAM111A THOC2 SNX17 JPT2 ZNF395 ANXA4 PIN1 ZDHHC13 HSBP1 SRA1 COMMD1 UBA3 CBLC RRAGA FAM217B GMPR NDUFS8 DCPS EIF2B2 SDCBP BCL2L12 TLCD2 ARAP1 MIGA1 ISG15 PPIP5K2 UROS CYRIB SLIRP ARID4A BAZ2B TP53I3 TMPRSS4 PSIP1 LARS1 SPTBN1 GFPT1 CDC42BPB CTTN HARS1 ZNF326 SETD2 PRDX3 IFT57 RPN2 GEMIN7 SULT1A1 ELP6 GAL3ST1 MBD5 PKMYT1 DNAJC13 SETX POMP DTYMK EPB41L2 ERBB3 PAWR C17orf78 GTF2H5 PCK1 SMAP1 SPCS1 NUDC PHKA2 AAK1 SLC25A39 RANBP1 CD68 ACP1 HEATR1 CEP57 YWHAB SLC29A1 GRWD1 PSMA7 GTF3C2 CALM1 BABAM1 NDUFB5 ITGA2 ANK3 KLK7 MRPS26 GLUL KCNQ1 HLA-DMB ZNF672 RTRAF SEL1L KRT23 SLC35A3 KLF5 RBM47 IQCK TENT5A ATF7IP COMMD9 AIFM1 FMC1 MED13L WDR46 SLC7A11 AKR7A3 MRPL55 ERC1 OAT TIMM17A RAPGEF5 RSPH3 ADRM1 SPRING1 FBXO46 CDC7 FAT1 ALDH7A1 WDR11 MYH14 TMEM98 FAM13A CUL4B CLCN4 FBXO11 SLC39A6 CEBPG SON DUT KBTBD4 NUP214 WASHC3 FGD4 SRSF6 RNASE6 METTL5 TNFRSF11B PSMB1 CDC42EP3 CCT7 KIF16B MACROH2A1 ASAH1 DLD PPP2CA NT5C3B UTRN APEH BUB3 TUBG1 TFF1 SEC63 PRKAB2 DUSP1 DOK1 SMPD3 CENPN CCT3 SNRPF TMEM92 PPT1 BMP2K FOSL1 LSM6 TLN1 LAMTOR1 WDFY3 LPXN UBE2F EFNA1 IL1RAPL1 SPAG4 GSK3B SLC68A1 TMCC1 NDUFA8 AGO1 REG4 SAMM50 MAP2K5 GLS NSG1 SIVA1 RIOX1 CXCL8 UQCRC1 TCOF1 COTL1 NDUFAB1 PAFAH1B2 NUP93 MDN1 TACC3 VPS29 CDK4 ARL16 CNDP2 TCN1 ELOB PLEC SMAD4 KDM5B GPR161 PCNT PDCD5 DCTPP1 MRAS MAOA ANKRD9 DERA NR1H4 MUC17 AGFG1 SH3GL1 MRPL50 CRYBG1 YIPF1 PHLDA1 NDRG1 EPB41L1 FAM114A2 KAT6B GUCY2C CCNB1 BRWD3 PSMB4 PWP2 RITA1 ASS1 HERC1 B4GALT5 TEAD1 SERPINB2 HMBOX1 DCPH1 AFF1 LAGE3 EID1 MYH9 CHAC2 A4GALT HLA-DMA HYAL2 G3BP1 STARD3NL GORASP1 FGF2 COL27A1 BLCAP FXN POP4 ABCC3 MPZL1 SGK2 SMAD3 HMGN5 AK6 PIAS3 GAS6 TMEM167A DYRK2 USB1 PCBP4 RABIF USH1C DTD1 DNAJC9 HAUS1 ZFHX3 XRN1 SGTA PHF5A TUT7 RBBP8 ST6GALNAC1 CCNI NAE1 ERO1A SH2D3A SHROOM3 EEA1 ADD3 STAG2 IP6K2 ADISSP TUBB SELENOT NOC2L PLEKHH3 SNRPB TUSC2 PEX39 UCHL3 DHX30 SLC25A43 HAT1 DPYSL2 SNX9 PKD1 PRMT1 SLC16A4 ZDHHC16 HMGN3 DPM1 POFUT4 ENTPD4 KRT18 MAP3K2 LRPAP1 ACOT7 CA12 ARHGAP32 NCOA7 PAF1 SH3D19 ARFGEF2 CYB561 TBCB MAPKAPK5 EVA1A PSMD12 TNKS2 THYN1 GGH VPS13A UFD1 ABHD12B DPH7 CDK19 BID NCOR2 ZBTB7A USP39 MAGOHB MCM3 PSMD13 CENPM MSANTD4 MRM2 TRIM39 TRAPPC1 PSMC3 MGAM2 SKP1 DOCK6 LXN COMMD4 RLF ATP5MG PNO1 DKK3 POLR2L OSGEP ASF1A SPTAN1 POLH HMGB3 MRPS15 SUB1 TMEM216 RPS6KL1 RALGPS2 LSM5 ERBIN CNN3 NEDD8 DKC1 HMGCR HLA-DPA1 LDLRAD3 PTPRK NREP NDRG4 FBXW2 TPGS2 KRT14 UACA SLC25A4 ANXA5 DST RFC5 MAPRE1 HNRNPH2 E2F1 GINS2 VANGL1 FEN1 UBP1 HMOX2 YTHDF2 TCHP CLMN TRMT6 ZNF264 LRRFIP1 DUOX2 RPS19BP1 ARLN TIMP2 ZSCAN2 LIPG NF2 AAGAB GPA33 SUN2 EIF1 ACTR1A ARF4 RBBP7 ERI3 TMEM141 EED DYNC1H1 RSF1 CREBBP DOK7 PSMD6 KLF6 TESC CDHR5 MANSC1 MDH1 GINS1 SUPT20H HERC2 TOMM22 DFFA BDP1 KANSL1 POLR3K SLC16A5 PSORS1C1 TNIK USF3 GNAI2 TSFM PIGR PNCK LHFPL7 CCT2 STXBP2 FABP1 ODR4 TOP2B CSTF1 POP5 GPRC5A STARD4 PALD1 APOL6 MUC13 ENOSF1 ATF7IP2 APOO PDLIM5 POLB ARL2 ILKAP KRT75 RNF186 N4BP2L2 SURF4 FA2H GSTCD MRPL13 ANKRD12 CCDC134 TSPYL1 MFSD2A XIAP TEC KIFBP TM2D2 RAN RNF34 POLR2D ARL6IP1 TIMM21 BAZ2A TUBB4B LSM3 EIF4G3 EMC7 HSPBP1 PRAG1 LAMA5 SP140L CIB1 SKIC8 DENND4C CD55

Column: 41598_2026_46184_MOESM4_ESM.xlsx-Crohns_vs_UC_Duo-Gene_Name
Genes (1152): DPM1 ARF4 CRISPLD2 ATP5MC1 TUBA1B TMEM163 SLC25A22 SULT4A1 CCDC28B TACC2 ANO6 ACSF3 SMPDL3A POLR2F ANTXR1 SSR2 PFKFB4 AP2S1 ACSL5 COX7B ALDOC ACYP1 BAZ2A TRIM33 FSAF1 NFIX IQCK PLXND1 RANGAP1 CIMAP1B GM2A GTPBP4 LRCH1 CDK18 LRRC8D LCOR TRIM15 POLD3 MDM4 MAPRE1 SETBP1 POP1 JAML BCL11A FAM13A MRPL22 DDX24 VCL SLC39A13 NDUFA3 DCAF13 FCGRT FOSL1 XPOT ANKRD18B DYNLT3 PRDX3 TACC3 GPATCH4 DHX40 BRD4 OSTC CHORDC1 ATP5MG TRPM5 NUPR1 LAYN PRDM15 DDR1 CLK1 MT1X NAA15 NUDT5 LMBRD1 ALDH18A1 FGD5 KIAA2013 SSB SSR4 SH2B3 AK6 LDOC1 SH3BP2 ZNF91 HIVEP2 PSMB6 EPS8 ERGIC2 HR CETN3 SETD5 OXCT1 FGFR4 ANXA6 SLITRK6 SP3 TRPV3 KLHL23 BBC3 UROD SYVN1 CD55 CLDN10 CENPK PSTPIP2 ERI3 PSMA7 TAF7 C11orf86 UBE2L3 RAB1B MDFIC SRRT MCM10 SPR NGEF SNRPG RAN MYH14 VRK1 STUB1 H1-0 GALNT6 P4HA2 RGS16 NCAPD3 SNRPC TEC DYNC2I1 TCOF1 RTCB LY6D NDRG1 SLC4A11 PNCK CSNK2A2 PIR CACYBP GOT2 TP53I3 NAE1 BAIAP2L2 DUOX2 N4BP2L2 PLAAT4 PPP1R14D ACTR1A LEMD1 CTPS1 PTPRK METRNL PNRC1 COPS2 BACH1 TIMM23 PARD6B GATA6 SLC16A1 CXCL8 JMJD1C PTK6 ARAP2 LAMB3 PARP2 PTPN18 ABCA10 CDC25A DYRK2 GPR35 C1GALT1 PLOD1 ADRA2A FZD7 MANSC1 TCEA1 JUND LPP ARPC5L ANKZF1 COXFA4 GMPPA ECHS1 NANS FAM162A CRYBB2 ARK2C ASXL2 YJU2B SLF1 ANO9 QDPR ILF2 NOA1 ALDH1A3 CLSPN PDZK1IP1 CSDE1 CYB561A3 NR1H3 CASP4 IKBIP TCEAL3 CCNY YAP1 GTPBP2 TES DEGS2 RPA1 PRSS23 VPS25 CPSF3 CEBPG RSBN1 NAXE CEP126 COX14 SLC3A1 CCT7 WDR45B ANKRD12 TUBE1 GSTM4 HSPA5 INTS12 FH NUP85 ABRACL POLR3K KDM5B NCOA7 TMEM176A KDM7A RNF128 SPAG1 GGCT FLNB PSMD7 HDHD3 CMC2 PMM1 YWHAB GINS4 NDRG2 FNIP1 TINAGL1 SELENOM ERMAP PAFAH1B3 GNAI2 C1QBP UFD1 HLA-G LRP8 GNPAT G6PD CFL1 DLC1 LEPROTL1 SLFN5 AMIGO2 HIGD1A MFAP1 ELF1 ATAD2 SLC2A3 ADM2 ATP7B SLC39A14 AURKAIP1 GAPDH ABLIM1 SLC5A6 STIP1 DIMT1 SLC5A1 SDCBP PRSS1 TGFB2 NFIL3 MYZAP VSIG1 RBM4B ZC3H6 CHST4 ETFA LYSET SLC7A7 PER2 ARHGDIA NBEAL1 TRAPPC1 CTH PHF13 SERF2 CD74 RASEF AZI2 IGBP1 CASK EMP1 CCDC174 GLUD1 SLC16A4 CENPM CLRN3 CD63 IL1R1 TENT5C SNRPE DMKN DNAJC10 EIF2B1 USH1C S100A14 CSNK2A1 TAF1D TMED9 OST4 PSME3 SLCO3A1 SRM TIMMDC1 PMPCA UBL5 SLC25A11 OTOP3 SNRPD3 PCNA HSBP1 POLR2E UQCR11 RDX EIF5 RUVBL1 CCDC6 INSIG1 UBE2N EMC6 OAZ2 SLAMF7 USP3 ASF1A PCMT1 POLR2K RPA3 SEC61A1 SLC25A4 NDUFB3 PRDX6 MIA2 PEAR1 FTSJ3 DARS1 WEE1 KRT13 PACC1 MME SDF2 MAP9 IRF2BP2 LRRC31 SMPD3 MRPL33 PSMA4 STMP1 AKNA BDKRB1 PNRC2 SLC3A2 NPPB DZIP1 RNF186 DNAJA1 STC2 SIVA1 PCBP2 SPAG4 ANKRD37 HDAC9 MUC5AC SMOX CHCHD1 TIMCC IFT172 PIN1 NUTF2 ATP10B TMEM176B MED13L PPIB DNMT1 KIF13A ACTR2 SLC4A7 SLIT3 UBA1 LSM6 RPL12 ATF3 SEMA4B CCNI COX7A2 HNF4A MXD3 ARL4A MYCBP PPP1R15A NUCB2 PHLDB2 CCDC134 HERC3 GRAMD1B THG1L RFC5 MDH1 DYNLT1 TRAPPC2L MCM6 IGFL1 MUC13 AP1S3 FOXO3 CDKN1B PPP1R16A CHAC1 MRPS28 DRAM1 ANKRD11 PTRH2 KPNA2 PPP1R3B SAT1 DTX4 TUBB6 JPT2 ATP5MF CAMK2N1 SLIRP MED24 TOX HLA-DMA FUT3 RNMT SINHCAF HMGB1 TUBB ATF4 CALU SKIC8 CCDC152 FBXO32 CSTF3 MUC4 PPP2R2C DPH2 ETS2 ARID5B YARS1 BPIFB1 HSPA8 KCTD11 HLA-DRB1 TM9SF2 PSMC4 ERO1A GNB4 ADGRG1 RGS5 FERMT2 NAA38 ZNF704 HDGFL3 ACTL6A TLCD4 KIF3C RAB27A GPR160 HSD17B2 MKRN1 PALMD OSER1 SOX12 DCAF10 NDUFA1 PSMB5 IRF1 CDH1 FUT9 KNOP1 OBI1 ZWINT EIF4B CDKN2A APEH RNF167 CDK14 ERRFI1 ST3GAL6 BLNK STAU1 AKAP8L DOLK FKBP11 NDUFAF4 OARD1 RAB7B KLK1 FKBP3 ALDH1A1 TCP11L2 EGLN3 CDC123 SLC7A5 RCHY1 TMEM45B ARRDC3 ADGRE5 UBR7 ASH1L SAMM50 YKT6 PPIC SRSF7 ME1 KLK11 ERBB3 TMEM92 MRM2 SLC38A1 CENPN PSAT1 EEF2 NDUFA11 NPC1L1 RNASEH2C APIP PARP1 NTRK2 NDUFAF1 NR1D1 PRDX4 XDH SNF8 LCORL PHB1 SRSF1 TUBG1 CCDC181 LGALS9 ORMDL2 FEN1 PPARD GRWD1 FAT1 CCDC137 RNF41 COX15 SNRPA1 CCNL1 ZFAND1 EIF2AK4 TMEM141 PDLIM1 DCTPP1 UBE2R2 ST6GAL1 FOSL2 CYP2S1 PSMA3 HAT1 TIMM8B SMIM3 EIF2S1 LRP1 NOSTRIN LPCAT1 ANP32B CAPS ANAPC11 SGPP2 ARHGEF2 PON2 CCT2 PSMB3 HSPA4 AREG BCL10 KANSL1 TRIM66 KIF3A TMEM160 VAMP8 SLC39A5 CCND2 PSORS1C1 SP6 WSB1 IGFBP3 CENPW ACSS2 SERPINH1 EIF1 GLRX3 MSN PSMC3 ZMYM2 CYCS SLC67A1 PPFIBP2 PSME1 TJP3 MPV17 RASIP1 MRPS26 CLDN18 SYT1 NHSL1 MICOS10 HMGN3 GLRB SAV1 OTUD3 LAMA3 COMMD4 ACOT7 TMEM39A MYO15B ISOC2 KIF21B DDX46 CHD2 PSMD11 FAM20C DECR1 PSMA2 C12orf57 MXD1 MTCH2 B4GALT5 TFF1 DYNC2I2 STMN1 PSME2 SRP9 DPM2 DYNC1LI2 CASP5 SLCO1B3 HERPUD1 ADI1 BHLHE40 CCND3 HNF1A PSMC3IP TIMM13 PATL1 MAPK10 PSMC5 LDHA TEDC2 KDM3A ABI1 DSG2 USB1 CEACAM6 PIWIL1 CALCOCO2 CCDC167 IGF2BP3 TBC1D20 SH3KBP1 GTF2A2 TMPRSS4 RPS19BP1 CDHR5 PTTG1IP SGF29 RBBP7 ARF3 PPP5C DYNLL1 CAP1 TSNARE1 HECA ATP5PF NTMT1 EIF5B FSD1 NR2F2 SCAMP3 PRSS8 INSR ACER3 TMEM201 HSD17B10 PLCD3 MTHFD2 SMIM24 VWA1 EVC BCL2L12 NEDD8 CIART C8orf58 NDUFA2 PMEPA1 HEATR5A ALG8 POLR1G EVC2 TIMM21 UNG NUBP2 ANXA5 MRAS CCT5 ENOSF1 MESD NASP GPRC5B APOO FBXO42 PTEN KIF9 NFIC HELLS ARNT2 DTYMK EIF2S3 ATP5F1A SPATA6L BNIP3L TUBB4B SPCS3 MVB12B PIP5KL1 FNBP4 BARX2 GJC1 FAM89A IMPDH1 SERINC2 ADM NHERF4 SLC25A12 DDX3Y PRKAB2 KCNQ1 PSMB2 CEP57 FBXO2 STARD4 VIPR1 SLC16A3 CCT6A PSIP1 ASNS ARPC5 EFNA1 UQCRC1 CHCHD2 RNF183 KLF4 KHNYN MATN2 SIAH1 PGAP1 PPP2R2A CLIC3 VEGFB MAOA RAD54L PCK2 R3HDM2 PARK7 APMAP CLDN15 EID2B DMXL1 TSPAN13 LRPAP1 RCAN1 RAB40B FOXP1 H2AX TOMM34 PDAP1 PKD1 MAD2L1 KIZ CDCA7 CERS6 NHP2 LPIN3 CHAC2 HEBP1 EPPK1 MBNL2 UBE2V2 H2AZ1 SCFD1 TRIM24 POLR2M GPX3 XRRA1 APOBEC1 CNP PRKG1 PPP1R13L HSPA1B SAE1 PGK1 UBXN10 ITGA3 LONP1 DAD1 SLC6A9 PHACTR3 GPI ANKH IFRD1 SHISA2 ZC3H12C TIAM1 NEFL CREBBP KIFC1 SFTA2 ZCCHC7 PGGHG TMEM208 TMEM123 CFAP96 BAIAP2L1 UNC5B DIAPH1 RREB1 BFSP1 PRODH2 CCNG1 DDIT4 TSC22D3 SLC38A2 SRA1 CMTM7 PFKFB3 MCM4 XRCC5 CDK1 STK40 KCNH2 LRRC59 SSR3 POF1B BCCIP AGPAT2 ASS1 LSM2 HLA-DRA SLC25A44 BLVRA GPS1 LRR1 THBS1 ROGDI GTF2H5 SLC25A39 CNTLN ARHGDIB COA1 CADPS ZNF672 SPPL3 COX8A TAF13 NUP37 ARHGAP32 MPDU1 ELOC PHLDA2 KNSTRN ALCAM KATNAL1 FGF19 POMP REX1BD ZNF598 HSPB1 TEDC1 CBLC SAAL1 MYC GOLT1A TTLL7 TM4SF5 LYPD1 MRPL13 RORA WDR62 KCNN4 SNRNP25 DBN1 PRPF31 RAB11FIP1 ZFAND3 DKK3 DNM2 HK2 IDH3A SPPL2B OSBPL1A ZSWIM6 ENTPD3 MYO5A AARS1 BEST1 BDKRB2 MPDZ MRPL41 DEPTOR SEL1L IGFBP4 DPP4 CD82 BEX2 BLTP2 NCOR1 KDELR3 SLC16A7 SLC22A15 EPRS1 MAST3 RHOU PTS MYDGF C1orf21 EPHB2 KLC4 KIFBP ZMYM5 HNRNPM FN1 HRH2 NDUFB2 MX2 MRPL51 QTRT1 UQCRQ PRDX1 RSL1D1 SNCA H2AJ TST UQCR10 CLDN23 MTRES1 OGA ATP5ME BST1 PLEKHB1 CRIP2 TENT2 CES2 NUP93 MIF ATP5F1E ENO1 TTC17 VDAC3 MYO10 ZNF292 TMEM97 MT-ND5 SLC7A1 NOB1 SF3B4 TM9SF1 SOX5 ATOX1 ZNF287 PDK1 MPST HLA-DQB1 KCMF1 NCOA2 PLA2G7 H2AZ2 NCMAP SUMO1 EGLN1 CEBPB VCP SLC38A12 NEK6 RPN2 HSPE1 LATS1 HMOX2 ANO10 GALK1 MAP3K2 SERPINA5 SMC2 HIPK2 IRF2BPL CYP2W1 NICOL1 ASAH1 CTDSP1 ADD3 RAI14 UQCC2 GLA DCTN4 NF2 ATP5MGL NFKBIL1 LRP4 HSPA4L ERICH5 SMIM31 MARCKS LDHB CD59 DSEL FAIM NEXN EED METTL13 REG3A MT-ND4L PPP1CA SCD RBX1 PARP6 TSLIG3A SLC7A11 CFAP251 MRPL20 GINS2 RPL22 PTPRF NDUFAB1 ATP6V0B HEPH ERN1 MCTP1 ZDHHC16 TRIM37 RAB6A AGR2 LAGE3 SEC11C HM13 KMT2C PBK OTUB2 FOS ERH BTNL9 PCK1 PARD6A EIF4A2 AHSA1 PCSK5 NDUFB7 EVA1A SNAPIN MYH9 ATP5MJ AZGP1 ICMT MCUB CCNB1IP1 NME1 TM2D2 IZUMO1 TRIB1 LLGL2 DIRAS2 SLCO2B1 CTSL ELF5 PRPF39 LRRC20 MEP1A SGSM2 TMEM14A UBE2T METTL9 LIG1 CSRP1 LSAMP TRPV4 SDCBP2 SESN2 COX17 SNRPB MZT1 STRAP C1GALT1C1 PSMD1 ZFP36L2 ABCF2 PRCP BCAS1 DIPK1C WNT7B GUCY1B1 GOLGA8A SEC13 AIF1L MAL2 GMPR SRPRA MCM7 DEF8 ATP5MC3 MGAT4A SLC25A36 GAMT DCBLD2 LCP1 EYA2 SH3PXD2B SAMHD1 COPS6 TFPI2 HPGD ERCC6L SS18L2 EID1 BRMS1 IRAK3 WDR54 SLC20A2 TRMT112 BLM KRT17 HMMR EEF1E1 RIMKLA SLC5A3 NDUFB1 ABHD5 SF3B5 RBKS BNIP3 MT3 VWA2 ITM2A TNFRSF11A
